Gene lists read by software from the paper's tables and supplementary files (Rummagene). Names were converted to human gene symbols, whatever the organism studied; row order is not kept.

Genes (5): LTA, POMT1, ENO2, TBXT, BTN1A1
Column: ndt-9-667.nxml--Epilepsy
Caption: patients that committed murder and were placed on trial. 50 murder cases were included (**Table 1**)  Case reports of people with epilepsy who committed murder and were placed on trialNSEBTLTGRT23% F10 % G67% UT

Paper: PMC3660131
